Paper: PMC11257544
Gene lists read by software from the paper's tables and supplementary files (Rummagene). Names were converted to human gene symbols, whatever the organism studied; row order is not kept.

Column: nihpp-2024.07.10.602835v1.nxml--Gene_Symbol
Genes (12): ACE2, APLN, BICD2, CTNNA1, DNAJC22, FBXL12, GJD3, LEO1, TMPRSS2, VPS37B, YWHAB, ZDHHC13

Column: NIHPP2024.07.10.602835v1-supplement-1.pdf-0-Unnamed_1
Genes (74): ANKRD16, ANKRD37, ANKRD9, AP1G1, BICD2, C11orf24, C12orf76, CCDC89, CLNS1A, CLTC, COPB1, COQ9, CUL9, DAGLA, DMKN, DYDC2, EEIG1, EEPD1, EIF4EBP2, FBXL12, FHDC1, GBF1, GLI4, HSPG2, IER5L, IFI27L1, IPO4, KDM5B, LCTL, LEO1, LRFN3, LUC7L, MAML3, MAPK11, NABP2, NADK, NAV2, NDUFB3, NUDCD3, PEF1, PLEKHG7, POLD4, POLR3A, PPCDC, PPP1R3F, PRR13, RAB3GAP1, RAB42, RNF32, SAMD1, SCO2, SIDT2, SLA, SLC35B2, SPSB3, STMN1, STRAP, STRN4, TARS2, THAP10, TMPRSS2, TRIM33, TTI2, USHBP1, VPS37B, WFDC2, WWC3, YWHAB, ZBTB45, ZDHHC13, ZNF101, ZNF2, ZNF331, ZNF668
